Paper: PMC7892899
Source: Rummagene, which extracts columns of genes from supplementary tables. Genes are given as human symbols even where the study used another organism, and not in the table's order.

Column: fcell-08-610097.nxml--Uniplot
Caption: information of the first 300 potential protein targets of PTL was obtained utilizing PharmMapper (**Table 2**)  Potential targets of parthenolide by PharmMapperBMP2MAPK2AK1C2PPIAMK01CASP3NQO2ITALEPHB4CAH2PNMTDUS6ALDRHSD17B1SRCERR3EGFRPIM1CFADTGFR1PRGRVTDBHSP90AA1C1TCPDE3BPDE5AANDRALBUESR1GSK3BIGF1RPDE4DEST1CHK1PDPK1ANXA5AMPM2CATBCASP7CHLEPYRDAK1C3MCRDHI1PLGFST2A1MAPK14TTPADPP4CDK2HSPA8METSOD2MTAPPAK7CCNT1PTN1AK1C1PRKACADHSOCATKCTNA1NOS3CCNA2TTHYMK10HS90AFGFR2THRBPPP5MMP8CALMGSTA1MMP12PPARGNQO1MMP13PDE4BKIF11SHBGFA10ITKNR1I3PH4HBGATADA17RET4TYSYADKMMP3PPARAGSTP1ST2B1CP2C9HDAC8MP2K1PDK2ERBB4LCKSETD7ERG7FABPHRARGAOFBFNTAFABP6RXRARARADCKAURKAPPAPJAK2BRAF1FABP4VGFR2RENINR1H2CATSGCRFABP7P10827ACADMBACE1TGM3AMY1BST1RARBEIF4EDCAMHNMTNMNAT1ARGI1FECHABL1HNF4GHCKDYRPLA2G2ABIRC7FPPSKTHYTPH1TK1NR1H4OATNR1I2IL2SDSDPEP1CHIT1FKB1AHSP90AB1RORABHMTRXRBFA11NGALST1E1PPP1CCCRABP2TGFB2VDRPPARDTIE2AMYPLKHA4HMDHFOLH1KAT2BMMP1GSTT2FGFR1KITHEXBWARSNT5MBCL2L1UCK2GSRDUTHADHGRB2KPYRPUR2ESR2FIBGTRDMT1CASP1BCAT2RFKINSRPCTPADA33EPCRFKBP3SPR
Genes (141): PPARD, PAK5, WARS1, NR1I2, PPARA, GSTA1, GSTP1, TYRP1, TPH1, BRAF, HCK, HSD17B1, ERBB4, SHBG, HDAC8, ANXA5, SRC, FDPS, TRDMT1, TGM3, BCAT2, KIT, BIRC7, TGFB2, DPEP1, HADH, EGFR, MMP3, RARA, BST1, PLA2G2A, RFK, GSTT2, LCK, NR3C1, ADK, CRABP2, NR1H2, IL2, IGF1R, NMNAT1, PDE4D, OAT, FOLH1, PDE5A, MMP13, PIM1, KIF11, HSP90AA1, CASP7, JAK2, PDK2, PPP1CC, FKBP3, TTPA, MMP12, SULT1E1, FGFR1, NR1H4, HSP90AB1, SULT2A1, BACE1, CCNA2, PPP5C, CHIT1, CDK2, RXRA, MMP8, NT5M, RARG, BHMT, ITK, CCNT1, FGFR2, GRB2, SULT2B1, MAPK14, GSK3B, PCTP, PDE3B, RARB, EPHB4, DHFR, PDPK1, MAPK1, FECH, PPIA, PPARG, PGF, GSR, PDE4B, UCK2, ACADM, PROCR, MTAP, HEXB, SETD7, FABP4, BCL2L1, ABCD2, MET, SOD2, LCN2, NOS3, DCK, CHEK1, INSR, VDR, MMP1, ESR2, BMP2, FNTA, FABP6, TEK, PIMREG, SDS, KAT2B, NR3C2, DPP4, HNF4G, EIF4E, NR1I3, NQO2, RORA, PNMT, AURKA, PRKACA, ESR1, CASP3, TK1, ESRRG, RXRB, THRB, DUT, SPR, HNMT, CASP1, HSPA8, FABP7, ABL1, NQO1
